Paper: PMC10786444
Gene lists read by software from the paper's tables and supplementary files (Rummagene). Names were converted to human gene symbols, whatever the organism studied; row order is not kept.

Column: pas-48-127.nxml--Unnamed_0
Caption: proportional hazards model for CSS, histologic type, pT factor, lymph node status, MUC1 expression, MUC**4**  Univariate and Multivariate Cox Proportional Hazards Analyses for CSS (Stage I to IV) (N=68)VariablesHistologic typepT factorLN metastasisMUC1MUC2MUC4MUC5ACMUC6CD10CDX2
Genes (7): MME, MUC2, CDX2, MUC4, MUC6, MUC1, MUC5AC

Column: pas-48-127-s005.docx-0-Gene_ID
Genes (17): CDKN2A, CTNNB1, VHL, STK11, FBXW7, PIK3CA, ERBB2, PTEN, ERBB4, TP53, APC, GNAS, EGFR, KIT, BRAF, NOTCH1, KRAS

Column: pas-48-127-s001.docx-0-Antibody
Genes (12): MME, PMS2, MUC5AC, MSH6, MUC4, MSH2, KRT7, MUC6, MLH1, CDX2, MUC2, MUC1

Column: pas-48-127-s004.docx-0-
Genes (8): MUC1, MME, MUC6, KRT7, MUC2, MUC4, MUC5AC, CDX2
